Source: Rummagene, which extracts columns of genes from supplementary tables. Genes are given as human symbols even where the study used another organism, and not in the table's order.

Genes (41): COL6A1 VTN COL2A1 FN1 ALB SEC24D CALD1 COL3A1 EEF1A1 COL4A2 MYO1A COL6A2 TNC FGB LAMB2 HNRNPA2B1 KRT6A COL5A2 ELN HSPG2 COL1A2 FUS TUFM COL4A1 PCBP4 TGM2 COL22A1 COL6A3 FGA COL6A6 DSEL TGFBI FGG ZNF469 EMILIN1 COL5A1 MTHFD1 FBN1 FRYL SYNCRIP COL1A1
Column: 41467_2018_7306_MOESM6_ESM.xlsx-A_Normal_liver_citrullination-Unnamed_2
Caption: contained higher numbers of citrullinated peptides than adjacent normal liver (Fig. 2b, Supplementary Data **3A, B**)  Supplementary Data 3

Genes (44): COL6A3 HSP90AA1 ACTB NID2 TGFBI HSPB1 COL11A1 EMILIN2 KRT7 COL4A2 HADHA PFN1 OLFM4 COL4A1 HNRNPU EMILIN1 COL8A1 FUS REV3L PFKL PABPC3 COL1A1 MUC2 COL6A1 ACTA1 FGG VTN EEF1A1 FBLN5 COL1A2 TNC FBN1 FGB FN1 ELANE COL5A2 LTBP2 EFEMP1 DBNL FGA COL2A1 COL3A1 HSPA9 TUBA1A
Column: 41467_2018_7306_MOESM6_ESM.xlsx-B_Metastasis_citrullination-Unnamed_2
Caption: contained higher numbers of citrullinated peptides than adjacent normal liver (Fig. 2b, Supplementary Data **3A, B**)  Supplementary Data 3

Paper: PMC6235861
